Gene lists read by software from the paper's tables and supplementary files (Rummagene). Names were converted to human gene symbols, whatever the organism studied; row order is not kept.

Genes (17): APOE AURKA BUB1 CCNB1 CCNE2 CD14 CD36 CDK4 CDKN1A CSF1R E2F1 ICAM1 ITGAM MYBL2 PCNA SPI1 SPP1
Column: fcell-08-00498.nxml--CTSS_ID
Caption: The clusters in which the key genes discussed above were found are shown in **Table 1**  Clusters associated with key genes from network analysisCD14ICAM1ITGAMAPOECSF1RCD36SPP1MYB p2MYBL2E2F1GFI1 p1GFI1 p2GFI1 p3GFI1 p4CCNE2PCNABUB1CDK4CDKN1ASPI1AURKACCNB1MYB p1

Genes (1152): AAMDC ABCB10 ABHD10 ABHD14A-ACY1 ABHD15 ABHD18 ACAD9 ACAT1 ACD ACKR2 ACOT4 ACOT7 ACP6 ACRBP ACTL6A ADAP1 ADD2 ADGRA3 ADGRG5 ADGRL3 ADISSP ADSL AFF3 AFMID AGA AGBL5 AGFG2 AGMAT AGPAT2 AGPAT5 AGTRAP AHCY AK2 AKR1B1 AKR1C2 AKR7A2 ALAD ALDH1B1 ALDH2 ALDH3B1 ALKBH3 ALKBH7 AMIGO3 AMOTL1 ANAPC5 ANKLE1 ANKRD18A ANKRD55 ANLN ANP32A ANP32B ANP32E ANXA6 AOC1 AP1S3 AP2A1 APOBEC3B APOBEC3C AQR ARHGAP19 ARL2 ARL6IP6 ARPC1A ARRDC1 ARSD ASF1B ASNSD1 ATAD2 ATG9A ATL3 ATP2A3 ATP2B4 ATP5IF1 ATP5MC1 ATP5MF ATP5PD ATP5PF ATP5PO ATP6V0E2 ATP8B4 ATPAF1 AURKB B3GALNT2 B4GALT2 BACE1 BAG1 BAG2 BANF1 BARD1 BCAS2 BCAT2 BCKDHB BCL2L12 BEX1 BEX3 BIK BIRC5 BLM BLVRA BMP8B BOLA3 BRD3 BRI3BP BSCL2 BST1 BUB1 BUD13 BZW1 C12orf57 C15orf61 C18orf54 C1orf162 C22orf39 C4orf46 C5orf63 C8orf33 C8orf88 C9orf40 CA13 CA2 CA3 CABLES2 CALM3 CAMK1D CASP1 CASP2 CASP6 CAT CBX1 CBX3 CBX4 CCDC14 CCDC34 CCDC85B CCL22 CCL28 CCNB2 CCNE1 CCNE2 CCNF CCR2 CCT6A CD244 CD300LF CD302 CD320 CD37 CD38 CD70 CDA CDC23 CDC25A CDC42SE2 CDC45 CDC50A CDC5L CDC6 CDC7 CDCA2 CDCA3 CDCA5 CDCA7 CDCA7L CDCA8 CDIP1 CDK2 CDKN3 CDT1 CENPA CENPC CENPK CENPL CENPM CENPN CENPP CENPU CENPX CEP55 CEP78 CERCAM CES1 CETN3 CFAP119 CFAP20 CFAP298 CHAF1A CHAF1B CHCHD1 CHCHD3 CHD3 CHEK1 CHLSN CHRNA5 CHST10 CHST14 CIBAR1 CIP2A CISH CIT CKAP2 CKAP5 CKS1B CKS2 CLNS1A CLPP CLSPN CNFN CNN2 CNOT1 CNPPD1 CNPY2 COA3 COL8A2 COMMD4 COPG2 COPS3 COPZ2 COQ2 COX4I1 COX5A COX6B1 COX7C CPAP CPSF3 CRELD2 CRIP1 CRISPLD1 CSE1L CSF3R CSTA CSTPP1 CTBP2 CTDSPL2 CTNNBIP1 CUEDC2 CUL1 CWF19L1 CXCR4 CYB5A CYBA CYC1 DACH1 DBR1 DCK DCPS DCTPP1 DCXR DDAH1 DDOST DDX1 DDX18 DEFB1 DENND1A DEPDC1B DESI2 DGAT1 DGKG DHFR DHODH DHRS13 DIAPH3 DIS3L DMAC1 DMRTA2 DNA2 DNAJC19 DNAJC9 DONSON DRC10 DSC2 DSCC1 DSG2 DTL DTYMK DUSP9 DYNLL2 DZIP1L E2F1 E2F8 EAF2 EBPL ECE2 ECI1 ECT2 EDC4 EEF1A2 EEF1AKMT1 EEIG2 EFHC1 EHHADH EIF3K EIF4A3 EIF4EBP3 ELF1 ELK1 ELP4 EMG1 ENSA EPHX1 EPHX2 EPN1 ERCC2 ERCC6L ERI3 ERLIN1 ERP29 ESCO2 EXO1 EXOSC2 EXOSC5 EXOSC7 EXOSC8 EZH2 F13A1 FAAP24 FAF1 FAH FAM107B FAM241A FANCB FANCC FANCI FARP2 FAU FBXO4 FBXO5 FCGR2A FES FIBP FIRRM FKBP4 FKBP5 FLOT2 FLT3 FN3KRP FNDC10 FOXM1 FOXRED2 FRY FRYL FXN G3BP2 GALK1 GALR2 GAMT GAPT GAS6 GATM GCAT GGA2 GGCT GHDC GINM1 GINS1 GINS2 GINS3 GINS4 GLRX5 GLUL GMDS GMNN GMPS GNAI2 GNB5 GNG4 GOLPH3L GPA33 GPCPD1 GPD1L GPR143 GPR160 GPR18 GPR63 GPSM2 GPX4 GRK2 GSTM1 GSTM3 GTF3C3 GTPBP3 GTPBP8 GTSF1 H1-10 H1-3 H1-4 H1-5 H2AC11 H2AC12 H2AC13 H2AC15 H2AC16 H2AC17 H2AC20 H2AC21 H2AC25 H2AC4 H2AC6 H2AC8 H2AJ H2AZ1 H2AZ2 H2BC12 H2BC13 H2BC14 H2BC15 H2BC17 H2BC18 H2BC21 H2BC26 H2BC3 H2BC5 H2BC9 H3C1 H3C10 H3C11 H3C12 H3C2 H3C3 H3C4 H3C7 H3C8 H4C1 H4C13 H4C2 H4C3 H4C4 H4C5 H4C6 H4C8 H4C9 HACD4 HACL2 HADH HADHA HAT1 HAUS1 HAUS5 HAUS6 HAUS8 HCFC1 HCK HDAC1 HELLS HINT2 HIPK1 HIRIP3 HMBS HMGN2 HNRNPA0 HNRNPAB HNRNPD HNRNPL HOXA10 HPF1 HPRT1 HSD17B10 HSDL2 HSPA14 HSPD1 HSPE1 HTATSF1 HYI IAH1 ID1 IDH2 IFITM2 IFT122 IFT25 IFT56 IFT57 IGF2BP2 IGFBP2 IGFBP7 IGFBPL1 IL12RB1 IL1RAP IMPA2 IMPDH1 INCENP INPP5B INTS10 INTS11 INTS14 INTS7 IPO5 IQCB1 IRAK3 IRF2BP1 IRF8 IRX3 ISOC2 ITGB3BP JPT1 JPT2 KANK2 KCNK5 KCNQ5 KDELR3 KIAA1143 KIAA1958 KIF11 KIF15 KIF18A KIF18B KIF20B KIF23 KIF24 KIF2C KLF11 KLF16 KMT5C KNL1 KNTC1 LAGE3 LAS1L LCLAT1 LDHA LGALS12 LGR4 LIG1 LIMK2 LIN9 LLPH LMNB1 LMO7 LPCAT1 LRMDA LRP5 LRRC1 LRRC59 LSM11 LSM3 LSM4 LSM7 LTB4R LTC4S LUC7L2 MACROH2A2 MAD2L1 MAGEB2 MAGI3 MAGOHB MAP3K6 MAP4K1 MAP4K2 MARCHF1 MASTL MATR3 MBNL1 MBNL3 MC1R MCM10 MCM2 MCM3 MCM4 MCM5 MCOLN2 MDH2 MECR MED29 MED30 MEFV MEGF9 MEST METRN METTL21A MEX3D MFNG MIF4GD MLEC MLH1 MMACHC MMS22L MND1 MNDA MPST MRPL1 MRPL13 MRPL16 MRPL18 MRPL2 MRPL28 MRPL3 MRPL41 MRPL42 MRPL47 MRPL49 MRPL51 MRPL55 MRPL58 MRPS12 MRPS2 MRPS23 MRPS24 MRPS33 MRPS34 MS4A3 MS4A4E MS4A6A MSH2 MSH6 MSRB2 MT1E MT1F MT1G MTBP MTFR2 MTLN MTMR1 MTMR8 MTSS2 MUTYH MXI1 MYBL2 MYCBP MYO1G MZT2A MZT2B NAA35 NABP2 NAGA NASP NAXE NCALD NCAM2 NCAPD2 NCAPD3 NCAPG NCAPG2 NCAPH NCAPH2 NCBP2AS2 NCR3LG1 NDC80 NDUFA1 NDUFA2 NDUFA5 NDUFAF8 NDUFB10 NDUFB11 NDUFB5 NDUFB7 NDUFV1 NECTIN1 NEDD1 NEFH NEIL3 NEK2 NENF NET1 NEURL1 NFIX NHERF2 NHP2 NINJ2 NIP7 NIPSNAP2 NIT2 NLRX1 NME4 NOC2L NOCT NOL12 NOP16 NOS3 NRARP NRSN2 NSD2 NT5DC1 NUBP2 NUDC NUDT16L1 NUDT21 NUDT7 NUDT8 NUF2 NUP107 NUP205 NUP37 NUP43 NUP93 NUSAP1 NXPE3 NXT1 NXT2 OCRL ODF2 OIP5 ONECUT2 OPRL1 ORC6 OSBPL5 OSR2 OTULINL OXR1 P2RY2 PA2G4 PAF1 PAICS PALM2AKAP2 PARP2 PASK PATZ1 PBK PBX3 PCBD1 PCCB PCDHB5 PCLAF PCNA PDAP1 PDCD4 PDCD5 PDE4D PDE6H PDGFD PDK3 PDS5B PDZD11 PENK PERP PFAS PGAM5 PGLS PGM1 PHACTR1 PHACTR3 PHF5A PHF7 PHPT1 PHYH PI4KB PIDD1 PIGB PIGK PIGU PIH1D1 PIN4 PIWIL4 PLEKHH3 PLK4 PM20D2 PMM1 PNKD POC1A PODXL2 POLA1 POLD1 POLD2 POLD3 POLE3 POLR1G POLR2I POLR2K POMT1 PON2 POP7 PPA1 PPA2 PPIH PPM1G PPP1R27 PPP1R35 PPP1R8 PPP2R5D PPP5C PRDX2 PRDX4 PRELID2 PREX1 PRIM1 PRIM2 PRKAR2B PRKD2 PRLR PROCR PROSER2 PRPF19 PRPF38A PRPF6 PRR13 PRRG4 PRXL2C PSENEN PSMB10 PSMB7 PSMG1 PSMG2 PSMG4 PSPH PSTPIP2 PTGES3L-AARSD1 PTOV1 PTPRF PTRHD1 PXK PXMP2 PXMP4 PYCARD QPRT QSOX1 RAB27A RAB3D RAB44 RAC3 RACGAP1 RAD1 RAD18 RAD51 RAD51C RAD54B RAD54L RAE1 RALGAPA2 RALY RAN RANBP1 RANGAP1 RASGRP2 RASGRP4 RASSF2 RBBP4 RBFA RBKS RBL1 RCCD1 REEP3 REEP6 REPIN1 RET REXO5 RFC1 RFC2 RFC3 RFC5 RFWD3 RGS18 RHNO1 RIBC2 RIN1 RITA1 RMI1 RMI2 RNASE2 RNASEH2A RNASEH2B RNF138 RNF144A RNF167 RNF212 RNF26 ROGDI RPA1 RPA3 RPL15 RPL17 RPL18 RPL18A RPL21 RPL23A RPL36A RPL41 RPP25L RPS13 RPS14 RPS15 RPS2 RPS28 RPS4X RPS6KA4 RPS7 RPS8 RRM1 RRM2 RRP7A RTL8B RUVBL1 RUVBL2 S100A8 S100A9 SAC3D1 SAP18 SAPCD2 SCAND1 SCAP SCMH1 SCUBE1 SDHAF3 SECTM1 SEL1L3 SELPLG SEMA4A SENP1 SEPHS1 SEPTIN3 SEPTIN6 SERINC2 SERPINB10 SESN3 SF3A1 SF3A2 SF3A3 SF3B5 SFXN1 SFXN2 SFXN3 SGO1 SGO2 SHARPIN SHCBP1 SHMT1 SHMT2 SIGMAR1 SIN3A SIRPB1 SIRPB2 SIVA1 SKA2 SKA3 SKI SKIDA1 SKP2 SLAIN1 SLBP SLC10A4 SLC19A1 SLC25A1 SLC25A10 SLC25A11 SLC25A19 SLC25A23 SLC25A35 SLC25A4 SLC25A42 SLC27A2 SLC27A5 SLC2A4RG SLC35B2 SLC38A12 SLC39A3 SLC39A6 SLC39A8 SLC3A2 SLC40A1 SLC44A1 SLC4A11 SLC66A2 SLC6A8 SLC75A1 SLIRP SLPI SMARCC1 SMARCD2 SMC1B SMC2 SMC4 SMPD4 SMYD3 SNRNP25 SNRPA SNRPA1 SNRPB SNRPC SNRPD1 SNRPD2 SNRPD3 SNRPE SNX5 SOD1 SORBS3 SORD SOX12 SPIN4 SPNS3 SREBF1 SRI SRP14 SRRT SRSF1 SRSF10 SRSF9 SSB SSH3 SSRP1 SSX2IP ST3GAL4 STIL STING1 STPG1 STT3B SULT1A1 SUMO3 SUPT16H SUV39H1 SUV39H2 SUZ12 SVIP SYNCRIP SYPL1 TACC3 TAF4B TAF5 TARBP1 TASL TBX4 TCAF1 TCEA1 TCF3 TCFL5 TCOF1 TDRD7 TEDC2 TELO2 TESMIN TEX30 TEX51 TFAM TFDP1 TFDP2 TGFBR3L TGM5 THAP7 THOC6 THOC7 THYN1 TICRR TIFAB TIMM10 TIPIN TK1 TLCD1 TMA7 TMED3 TMEM106C TMEM14A TMEM160 TMEM167A TMEM18 TMEM201 TMEM205 TMEM238 TMEM258 TMEM38B TMEM39B TMEM97 TMOD1 TMTC4 TMX1 TOE1 TOMM5 TOMM6 TONSL TOP2A TOPBP1 TOX2 TPD52 TPGS2 TPI1 TPM1 TPRKB TPX2 TRAPPC1 TRHDE TRIM59 TRIM65 TSEN15 TSLIG3B TSLIG3C TSN TSPO TTF2 TUBG1 TUBGCP3 TUFM TXN2 TYMS UBA1 UBB UBE2T UBIAD1 UBL5 UHRF1 UMPS UNG UQCC2 UQCR10 UQCRH UQCRQ USP1 UTP11 UXT VAMP8 VAT1L VAV2 VDAC3 VLDLR VMA21 VPS26B VPS72 VRK1 VSIR WBP11 WDFY2 WDHD1 WDR18 WDR49 WDR5 WDR54 WDR75 WDR76 WLS WNT7B WRAP53 XAB2 XRCC2 XRCC3 XRCC5 XRCC6 XTBD1 XXYLT1 YDJC YEATS4 YIF1B YWHAH ZBED4 ZBTB44 ZC3HAV1L ZCCHC3 ZCRB1 ZDHHC3 ZDHHC4 ZMYM4 ZMYND19 ZNF121 ZNF217 ZNF22 ZNF275 ZNF367 ZNF426 ZNF43 ZNF503 ZNF519 ZNF551 ZNF598 ZNF639 ZNF695 ZNF830 ZNRD2 ZNRF3 ZSCAN5A ZW10 ZWINT
Column: Table_1.XLSX-Supplementary_Table_S2-Network_analysis_of_Cluster002_cell_cycle_proliferation_genes
Caption: were confirmed in the more stringent time course set. The results are available in **Supplementary Tables S7A,B**  Comparison between enhancers in the THP-1 time course and enhancers in the main FANTOM5 set  Click here for additional data file

Genes (23): CHEK1 FANCI H2AC8 H4C9 IPO5 KIF18B MCM5 NCAPH2 NUP93 PDS5B PLK4 POLA1 PRIM2 RAD54L RMI2 RUVBL2 SGO2 SMC4 STIL SUV39H1 TSN XRCC5 YEATS4
Column: Table_1.XLSX-Supplementary_Table_S2-Unnamed_1

Genes (495): ACD ACYP1 AFG2A ANAPC1 ANLN ANP32A ANP32B ANP32E ARHGAP19 ARHGEF39 ARL6IP1 ARL6IP6 ASF1B ASH2L ASPM ATAD2 AURKA BARD1 BAZ1B BCL2L12 BCLAF1 BIRC5 BLM BORA BRCA2 BRI3BP BUB1 BUB3 C18orf54 C4orf46 C9orf40 CALM3 CAPRIN1 CASP2 CASP8AP2 CBX1 CBX3 CCDC15 CCDC18 CCDC34 CCNB1 CCNB2 CCNE1 CCNE2 CCNF CCSAP CCT2 CCT3 CCT4 CCT5 CCT6A CDC20 CDC23 CDC25A CDC25C CDC45 CDC5L CDC6 CDC7 CDCA3 CDCA4 CDCA5 CDCA7 CDCA7L CDCA8 CDK1 CDK16 CDK19 CDK2 CDK4 CDKN2C CDKN3 CDT1 CENPA CENPF CENPI CENPK CENPL CENPM CENPN CENPP CENPU CENPW CENPX CEP128 CEP152 CEP295 CEP41 CEP55 CEP57 CEP78 CEP85 CEP89 CEP97 CETN3 CHAF1A CHAF1B CHEK1 CHEK2 CHTF18 CIT CKAP2 CKAP5 CKS1B CKS2 CLSPN CNTLN CNTRL COPS3 CPAP CPSF3 CRLF3 CSE1L CTC1 CTCF DARS2 DBF4 DBF4B DCAF15 DCK DCLRE1B DCTPP1 DDIAS DDX11 DEPDC1B DHFR DHX9 DIAPH3 DNA2 DNMT1 DONSON DSCC1 DSN1 DTYMK DUT E2F1 E2F7 E2F8 ECT2 ERCC6L ERI1 ESCO2 EXO1 EXO5 EXOSC5 EXOSC8 EZH2 FAF1 FAM111A FAM111B FANCB FANCC FANCD2 FANCI FANCL FANCM FBXO5 FIRRM FOXM1 G2E3 GEN1 GINS1 GINS2 GINS3 GINS4 GMNN GMPS GPSM2 GTSE1 H1-2 H1-3 H1-4 H1-5 H2AC11 H2AC12 H2AC13 H2AC15 H2AC16 H2AC17 H2AC20 H2AC21 H2AC4 H2AC6 H2AC8 H2AZ1 H2AZ2 H2BC12 H2BC13 H2BC14 H2BC15 H2BC17 H2BC18 H2BC3 H2BC9 H3C1 H3C10 H3C11 H3C12 H3C2 H3C3 H3C4 H3C7 H3C8 H4C1 H4C13 H4C2 H4C3 H4C4 H4C5 H4C6 H4C9 HAT1 HAUS1 HAUS2 HAUS3 HAUS4 HAUS5 HAUS6 HAUS7 HAUS8 HELLS HLTF HMGB3 HMMR HNRNPAB HNRNPD HNRNPF HNRNPL HPRT1 HROB HYLS1 IFT25 INCENP INIP INTS7 IPO11 IPO4 IPO5 IPO9 IQGAP3 ITGB3BP KCNQ5 KIAA0586 KIF11 KIF14 KIF15 KIF18A KIF18B KIF20A KIF20B KIF22 KIF23 KIF24 KIF2C KIF4A KNL1 KNSTRN KPNA2 KPNA3 KPNB1 LBR LIG1 LIG3 LIN9 LMNB1 LMNB2 LSM3 LSM4 LYRM7 MAD2L1 MANEA MASTL MBD4 MCM10 MCM2 MCM3 MCM4 MCM5 MELK MKI67 MLH1 MMS22L MND1 MRE11 MSH2 MSH6 MTBP MTFR2 MTHFD1 MYBL2 NAE1 NASP NCAPD2 NCAPD3 NCAPG NCAPG2 NCAPH NCAPH2 NDC1 NDC80 NEDD1 NEIL3 NEK2 NEMP2 NPAT NSD2 NSL1 NUDT15 NUF2 NUP107 NUP160 NUP188 NUP205 NUP35 NUP37 NUP43 NUP85 NUP88 NUP93 NUSAP1 ODF2 OIP5 ORC3 ORC5 ORC6 PA2G4 PAAF1 PABIR2 PAICS PARP2 PARPBP PBK PCLAF PCNA PDS5B PFAS PHF7 PIF1 PIGU PKMYT1 PLK1 PLK4 POC1A POC5 POLA1 POLA2 POLD1 POLD2 POLD3 POLE3 POLH POLR3K POP7 POT1 PPIH PPP2R5D PRIM1 PRIM2 PRIMPOL PRPS2 PRR11 PSRC1 PTTG1 RACGAP1 RAD18 RAD51 RAD51C RAD54B RAD54L RAN RANBP1 RANBP6 RANGAP1 RBL1 RECQL4 RFC1 RFC2 RFC3 RFC4 RFC5 RFWD3 RHNO1 RIBC2 RIF1 RMI1 RMI2 RNASEH2A RNF168 RNF26 RPA1 RPA2 RPA3 RPL39L RPP30 RRM1 RRM2 RTTN RUVBL2 SACK1D SANBR SAP130 SEPHS1 SGO1 SGO2 SHCBP1 SKA2 SKA3 SLBP SLC19A1 SLC25A10 SLC25A11 SLC25A40 SLC38A5 SLF1 SMC1A SMC2 SMC3 SMC4 SMCHD1 SPC24 SPDL1 SPIN4 SSRP1 STAG2 STIL STRIP2 SUV39H1 SUV39H2 SUZ12 TACC3 TAF9B TBC1D31 TDP1 TERF1 TFDP1 TICRR TIPIN TK1 TMEM106C TMEM107 TMEM209 TMPO TNPO2 TOE1 TOP2A TOPBP1 TPX2 TRIM28 TRIM59 TROAP TSN TTF2 TTI1 TTI2 TTK TTLL12 TUBA1B TUBA1C TUBB4B TUBE1 TUBG1 TUBGCP3 TYMS UBE2C UBE2S UBE2T UCHL5 UHRF1 UHRF2 USP1 USP37 VRK1 WDHD1 WDR54 WDR76 WEE1 WRAP53 XPO1 XRCC1 XRCC2 XRCC4 XRCC5 XRCC6 XTBD1 YEATS4 ZMYM1 ZNF107 ZNF138 ZNF273 ZNF367 ZNF43 ZNF695 ZNF738 ZNF93 ZW10
Column: Table_1.XLSX-Supplementary_Table_S3-Network_analysis_of_curated_cell_cycle_genes

Genes (169): ALMS1 ANAPC15 ANAPC7 APOBEC3A_B ARHGAP11A ARHGAP11B ATAD5 ATP23 ATRIP AUNIP BRCA1 BRD8 BRIP1 BTG3 BUB1B C5orf34 CAMK4 CBX5 CCDC134 CCDC138 CCDC150 CCDC77 CCHCR1 CCNA2 CCP110 CDC25B CDC27 CDK5RAP2 CDKN2D CENPE CENPH CENPO CENPQ CENPT CEP120 CEP15 CEP192 CEP43 CEP44 CEP72 CEP76 CHAC2 CIP2A CKAP2L CNTROB CTCFL CTPS2 DCLRE1A DEK DEPDC1 DLGAP5 DMC1 EME1 ERI2 ESPL1 FAM161A FANCA FANCG FARSB FIGNL1 FOXRED1 GPN3 GSTCD H1-1 H2AC14 H2AC19 H2AX H2BC11 H3C15 H4C11 H4C12 H4C15 HASPIN HJURP HMGB1 HMGB2 KATNAL1 KDM4D KIF4B KIFC1 LIN54 LRR1 LRRCC1 LSM2 LY6K MAD2L2 MCM6 MCM7 MCM8 MDC1 METTL4 MGME1 MIS12 MIS18A MIS18BP1 MNS1 MPHOSPH9 MSH5 MXD3 MYEF2 MYO19 NAP1L4 NDE1 NEMP1 NIF3L1 NR2C2AP NRM NSMCE4A NUP133 NUP155 NUP50 ORC1 PAQR4 PARP1 PCNT PHF19 PIMREG POC1B POLE POLE2 POLQ POLR2D PRC1 PSIP1 PSMC3IP RAD21 RAD51AP1 RAD51B RBBP8 RCC1 REEP4 RNF5 RTKN2 RUMY2 SAAL1 SASS6 SCML2 SFR1 SKA1 SLC29A1 SMYD4 SPAG5 SPC25 SPICE1 STAG2 STMN1 TCEANC2 TCF19 THAP10 THOC3 TIMELESS TMPRSS11B TRAIP TRIP13 TUBB TUBB3 UBE2G1 UBR7 WDR62 ZIK1 ZNF100 ZNF184 ZNF681 ZNF714 ZNF724 ZNF730 ZNF85 ZNF850 ZNF90
Column: Table_1.XLSX-Supplementary_Table_S4-Cell_cycle_genes_with_low_no_expression_in_THP-1_samples

Genes (383): ADNP AEBP2 AHR AHRR AKNA ANKZF1 AR ARID3A ARID5A ARNT ATF2 ATF3 ATF5 ATF7 BARX1 BATF2 BAZ2A BBX BCL6 BHLHE22 BMAL1 BMAL2 CAMTA1 CC2D1A CDC5L CEBPG CEBPZ CENPA CENPB CENPX CGGBP1 CHCHD3 CPEB1 CREB1 CREBZF DACH1 DBP DLX3 DMRT2 DMRTA2 DOT1L DPF3 E2F1 E2F4 E2F7 E2F8 EGR1 EGR2 EGR3 EGR4 ELF1 ELF2 ELF4 ELK1 ELK3 ELK4 ETS1 ETS2 ETV3 ETV5 ETV6 FIZ1 FLI1 FLYWCH1 FOS FOSL2 FOXL2 FOXM1 FOXN3 FOXO1 FOXO3 GABPA GATAD2A GLI4 GLMP GMEB2 GPBP1 GTF2B GTF2I GTF3A GZF1 HES1 HES6 HHEX HIF1A HMG20B HMGA1 HNF4G HOXA10 HOXA11 IKZF5 IRF1 IRF5 IRF8 IRF9 IRX3 JRKL JUN JUNB KCMF1 KDM2A KDM2B KLF10 KLF11 KLF16 KLF2 KLF3 KLF4 L3MBTL1 LEF1 MAF MAFB MAFG MAZ MBD1 MBD3 MEF2A MEF2C MEF2D MNT MTERF1 MTF1 MTF2 MXD1 MXI1 MYB MYBL2 MYPOP MYSM1 NCOA1 NCOA3 NFATC2 NFE2L1 NFIC NFIX NFKB1 NFXL1 NFYA NFYC NKRF NME2 NR1H3 NR2F6 NR3C1 ONECUT2 OSR2 OTX1 PA2G4 PATZ1 PBX3 PHF20 PHF21A PLAGL2 POGK POU2F2 PPARD PRDM2 PRDM4 RARA RARG RBCK1 RBPJ RELA REPIN1 RFX1 RFX5 RFX8 RLF RREB1 SAFB SCMH1 SETDB2 SIX5 SKI SKIL SLC2A4RG SMAD3 SMAD5 SMYD3 SNAI1 SNAPC2 SNAPC4 SNAPC5 SON SOX12 SOX4 SP100 SP140L SP2 SP9 SPI1 SRCAP SREBF1 SREBF2 STAT1 TBP TBX18 TBX3 TBX4 TCF20 TCF3 TCF7 TCF7L2 TCFL5 TEAD1 TEF TET2 TFDP1 TFDP2 TFE3 THAP1 THAP12 THAP4 THAP7 THRA THYN1 TIGD1 TOPORS TP53 TRERF1 TSC22D1 TSHZ1 TTF1 USF1 USF3 VAX2 VDR WIZ XBP1 XPA YBX3 ZBED11 ZBED4 ZBED5 ZBTB11 ZBTB20 ZBTB21 ZBTB3 ZBTB33 ZBTB35 ZBTB38 ZBTB40 ZBTB44 ZBTB46 ZBTB48 ZBTB49 ZFP69 ZFPM1 ZGPAT ZHX1 ZIC2 ZNF107 ZNF117 ZNF121 ZNF133 ZNF136 ZNF138 ZNF141 ZNF142 ZNF146 ZNF160 ZNF207 ZNF213 ZNF217 ZNF219 ZNF22 ZNF221 ZNF224 ZNF227 ZNF230 ZNF235 ZNF248 ZNF253 ZNF26 ZNF266 ZNF267 ZNF273 ZNF274 ZNF275 ZNF28 ZNF280D ZNF281 ZNF292 ZNF296 ZNF3 ZNF302 ZNF337 ZNF350 ZNF354B ZNF354C ZNF366 ZNF367 ZNF384 ZNF385D ZNF394 ZNF397 ZNF410 ZNF414 ZNF417 ZNF426 ZNF43 ZNF431 ZNF440 ZNF449 ZNF460 ZNF473 ZNF48 ZNF500 ZNF503 ZNF506 ZNF511 ZNF513 ZNF516 ZNF519 ZNF521 ZNF526 ZNF536 ZNF543 ZNF548 ZNF551 ZNF554 ZNF561 ZNF562 ZNF581 ZNF587 ZNF589 ZNF592 ZNF596 ZNF598 ZNF615 ZNF616 ZNF624 ZNF628 ZNF629 ZNF639 ZNF644 ZNF646 ZNF670 ZNF672 ZNF675 ZNF678 ZNF684 ZNF689 ZNF691 ZNF695 ZNF697 ZNF7 ZNF701 ZNF703 ZNF708 ZNF713 ZNF718 ZNF740 ZNF75D ZNF76 ZNF761 ZNF765 ZNF766 ZNF768 ZNF77 ZNF776 ZNF780B ZNF782 ZNF783 ZNF79 ZNF791 ZNF81 ZNF813 ZNF816 ZNF83 ZNF830 ZNF84 ZNF841 ZNF865 ZNF91 ZNF92 ZNF93 ZSCAN20 ZSCAN30 ZSCAN5A ZUP1 ZXDC ZZZ3
Column: Table_1.XLSX-Supplementary_Table_S5-Network_analysis_of_curated_transcription_factors

Genes (115): AIRE ALX1 AR ARID5B ATF2 ATF4 ATF6 BACH2 BPTF CDC5L CREB1 CRX CTCF CUX2 DBP EBF1 EHF EOMES EP300 ESR1 ESRRA FEV FOSL2 FOXA2 FOXD3 FOXL1 FOXN1 FOXP3 FOXQ1 GATA6 GFI1 GFI1B GTF2I GZF1 HES1 HIC1 HIF1A HLF HMX1 HNF1A IKZF1 IKZF2 JUN KLF12 KLF4 LMO2 MAFB MAZ MECOM MTF1 MYB MYBL2 MYOD1 MZF1 NANOG NFE2 NFE2L1 NFE2L2 NFIL3 NFIX NKX3-1 NKX3-2 NR1H4 NR3C1 NR4A2 NR6A1 NRF1 PATZ1 PAX2 PAX4 PAX5 PAX6 PAX8 PBX1 PDX1 POU1F1 POU5F1 POU6F1 PPARG PRDM1 RBPJ REST RORA RREB1 SOX17 SOX2 SOX5 SP1 SPI1 SPIB SPZ1 SRF SRY TBP TBXT TEAD1 TFAP2B TFAP4 TFCP2 TFDP1 TFEB TGIF1 TLX2 TP53 XBP1 YY1 ZBTB14 ZBTB16 ZBTB18 ZBTB6 ZEB1 ZNF143 ZNF148 ZNF384 ZNF423
Column: Table_1.XLSX-Supplementary_Table_S6-Transcription_factor_motif_activity_detected_by_MARA

Paper: PMC7347797
